Paper: PMC7645702
Gene lists read by software from the paper's tables and supplementary files (Rummagene). Names were converted to human gene symbols, whatever the organism studied; row order is not kept.

Column: 41598_2020_Article_76202.nxml--20_genes_with_greatest_fold_increase
Caption: Based on system biology analysis, we identified the interaction network formed by the **1**  Twenty genes with the greatest fold increase (left columns) and decrease (right columns) in the LA group in comparison to HA groupGene nameSERPINB2EPGNPODXLGPRC5CKRT34AC097451.1THBDMYCT1ESM1SYT1KCNK3CCDC178BEX1SHISA2LNCOGCOMPTMEM171LMO2INALINC00973
Genes (17): B3GNT8 C1R C7 CDKN1C COL11A1 COL21A1 CXCL12 FMO2 IL32 IL34 LSP1 MXRA5 NDNF S1PR1 SERPINA3 TNS3 TPD52L1

Column: 41598_2020_Article_76202.nxml--Unnamed_4
Genes (17): BEX1 CCDC178 COMP EPGN ESM1 GPRC5C INA KCNK3 KRT34 LMO2 MYCT1 PODXL SERPINB2 SHISA2 SYT1 THBD TMEM171
